Paper: PMC7597061
Gene lists read by software from the paper's tables and supplementary files (Rummagene). Names were converted to human gene symbols, whatever the organism studied; row order is not kept.

Column: 12859_2020_3800_MOESM1_ESM.xlsx-Additional_file_1-Unnamed_5
Caption: in KEGG is based on diseased tissues and organs as well as congenital factors [**1**]  The 1726 diseases screened in KEGG DISEASE. For each disease, detailed information is listed, including H number in KEGG DISEASE, disease class in KEGG, gene symbol and gene ID
Genes (788): AAAS AANAT AASS ABAT ABCA1 ABCC2 ABCD1 ABHD12 ABHD5 ACAD8 ACAD9 ACADM ACADS ACADSB ACADVL ACAN ACAT1 ACO2 ACOX1 ACP2 ACP5 ACSF3 ACTB ACTG2 ACVR1 ACY1 ADA2 ADAR ADGRE2 ADIPOQ ADSL AFF4 AGA AGL AIRE AK2 AKT1 AKT2 ALDH2 ALDH3A2 ALDH5A1 ALDH7A1 ALDOA ALDOB ALMS1 ALPL ALS2 ALX3 AMACR AMER1 ANKH ANO5 ANO6 ANTXR2 APOA5 APOE APRT AQP4 AR ARG1 ARNT2 ARSB ARX ASAH1 ASL ASNS ASPA ASXL1 ATCAY ATF1 ATIC ATM ATN1 ATP1A2 ATP2A1 ATP2A2 ATP2C1 ATP7A ATP7B ATRX ATXN3 AVP AVPR2 AXIN1 AXIN2 B2M B3GAT3 BANF1 BCKDK BCO1 BCS1L BEST1 BLM BLVRA BMPR1A BMPR1B BMPR2 BMS1 BRCA1 BTD C1GALT1C1 CA12 CA2 CACNA1A CACNA1F CAPN3 CAPN5 CARD14 CASK CASR CAT CAV3 CCN6 CCND2 CCNQ CD151 CD36 CD96 CDH3 CENPF CEP290 CEP55 CEP78 CFC1 CFH CFTR CHD7 CHM CHN1 CHRDL1 CHRM3 CHRNA4 CHST3 CHST6 CHSY1 CHUK CILK1 CKAP2L CLCN1 CLCN5 CLDN1 CLMP CNNM4 COL11A1 COL11A2 COL18A1 COL1A1 COL2A1 COL4A1 COL4A3 COL6A2 COL7A1 COMP COQ2 COX4I2 CPN1 CPS1 CPT1A CPT2 CRB1 CSF1R CSTB CTDP1 CTH CTNNB1 CTNS CTSC CTSK CXCR4 CYLD CYP11B1 CYP19A1 CYP1B1 CYP24A1 CYP27A1 CYP4V2 DARS2 DBH DCAF17 DCN DCPS DCTN1 DCXR DDC DDIT3 DDR2 DDX11 DHCR24 DHCR7 DHFR DIP2B DIS3L2 DKC1 DLAT DLD DLX3 DMD DMGDH DNMT3B DPY19L2 DPYD DPYS DRD4 DSC3 DSP DSPP DYM DYSF ECM1 EDNRA EDNRB EFEMP1 EFNB1 EFTUD2 EIF2AK3 ELMO2 ELN ELP1 EMG1 ENO3 ENPP1 EPG5 EPX ESCO2 ESR1 ETHE1 EZH2 F11 F12 F2 F5 FAM111B FAM20C FAR1 FBN1 FBN2 FBP1 FCGR2C FCGR3A FERMT1 FGD1 FGF10 FGF16 FGF23 FGF5 FGFR1 FGFR2 FGFR3 FH FHL1 FIG4 FKRP FKTN FLCN FLG FLNA FLNB FLT4 FLVCR1 FLVCR2 FMO3 FMR1 FN1 FOLR1 FOXE1 FOXL2 FOXN1 FOXP2 FOXP3 FREM1 FSHB FSHR FTCD FTL FTO FUCA1 FXN G6PD GAA GALE GALK1 GALT GAMT GATA3 GATA6 GBE1 GCNT2 GDF5 GFAP GH1 GHR GJA1 GJB2 GJB6 GK GLA GLB1 GLE1 GLI3 GLUL GNAQ GNAS GNE GNPTAB GP1BA GPC6 GPR101 GPX4 GUCY2C GUCY2D GUSB GYG1 GYS1 GYS2 HADH HADHA HAL HBB HDAC4 HDC HEXA HEXB HGD HIBCH HLA-B HLA-DQA1 HLCS HMGCL HMGCS2 HNRNPK HOXA1 HOXA13 HOXA2 HOXB1 HOXD10 HOXD13 HPGD HPRT1 HR HRAS HSD11B2 HSD17B10 HSD17B4 HSPG2 HTRA1 HTT HYAL1 IDS IDUA IGBP1 IGF1 IGF1R IGFALS IGSF1 IHH IKBKG IL1RN IL6 INPPL1 INSR IRAK4 IRF6 ITCH ITK ITM2B IVD JAK2 JAM3 JUP KANSL1 KAT6B KCNJ10 KCNJ2 KCNK9 KCNMA1 KERA KIF11 KIF7 KIFBP KIT KITLG KLC2 KLKB1 KRT1 KRT10 KRT14 KRT16 KRT2 KRT75 KRT85 KYNU L1CAM L2HGDH LAMA2 LAMA3 LAMB2 LAMP2 LAMTOR2 LARGE1 LBR LCAT LCT LDHA LDLR LDLRAP1 LEMD3 LEP LEPR LHCGR LIFR LIG4 LIPA LMBR1 LMF1 LMNA LMNB1 LMX1B LONP1 LPIN1 LPIN2 LRIG2 LRP2 LRP4 LRP5 LTBP4 LYST MAFB MAN2B1 MANBA MAOA MAPT MATN3 MBTPS2 MCOLN1 MECP2 MED12 MEF2C MEN1 MGP MID1 MITF MLYCD MMP14 MMP2 MNX1 MOG MPL MPO MSX1 MT-ATP6 MT-ND5 MTOR MTR MTTP MVK MYCN MYD88 MYH2 MYH7 MYH8 MYH9 MYOT NADK2 NAGA NAGS NBEAL2 NDE1 NDP NECTIN4 NEU1 NF1 NF2 NFIX NHEJ1 NHS NKX2-1 NKX3-2 NLRC4 NLRP1 NLRP3 NLRP7 NOD2 NOG NOTCH2 NOTCH3 NPHP3 NPR2 NR0B1 NR2E3 NR2F1 NR3C1 NR3C2 NR4A3 NSD1 NSDHL NT5E NTRK1 OAT OCLN OCRL OPN1LW OTC OXCT1 PABPN1 PAM16 PAPSS2 PAX2 PAX3 PAX4 PAX5 PAX6 PC PCDH19 PCNT PCSK1 PCYT1A PDGFRA PDHA1 PDHB PDHX PDP1 PDX1 PEPD PEX6 PFKM PGAM2 PGAP1 PGM1 PHEX PHF6 PHGDH PIGA PIGL PIGM PIK3CA PIK3CD PIK3R1 PIKFYVE PITX1 PITX2 PKLR PKP1 PLCG2 PLEC PLG PLOD1 PLOD3 PMP22 PNPLA2 PNPLA3 PNPLA6 PNPO POLG POMP PORCN PQBP1 PRG4 PRKAG2 PRKAR1A PRLR PRNP PRPS1 PRRX1 PSAP PSAT1 PSMB8 PSPH PSTPIP1 PTDSS1 PTEN PTH1R PTPN11 PTPN14 PUF60 PYGL PYGM RAB3GAP2 RAG1 RAI1 RASA1 RBCK1 RBM10 RBM28 RBM8A RECQL4 RFX6 RHAG RIN2 RIPK4 RLBP1 RNASET2 RNF125 RNF135 RNF168 RNF170 RNF216 ROGDI RP1L1 RPIA RPS14 RPS6KA3 RPSA RSPO4 RUNX2 RYR1 SACS SALL1 SALL4 SAR1B SART3 SATB2 SBDS SC5D SCARF2 SCN1A SCN4A SCP2 SEC23A SECISBP2 SERPINA1 SERPINA6 SERPINC1 SERPINE1 SERPINF2 SERPINI1 SETBP1 SGO1 SH3BP2 SH3PXD2B SHANK3 SHH SHROOM4 SIL1 SIN3A SKI SLC10A2 SLC11A2 SLC12A3 SLC12A6 SLC16A1 SLC16A2 SLC19A2 SLC19A3 SLC1A1 SLC22A5 SLC25A12 SLC25A15 SLC25A19 SLC25A20 SLC25A3 SLC26A1 SLC26A2 SLC27A4 SLC29A3 SLC2A1 SLC2A10 SLC2A2 SLC30A2 SLC34A2 SLC34A3 SLC35A3 SLC35D1 SLC39A14 SLC39A4 SLC46A1 SLC4A1 SLC4A4 SLC52A2 SLC5A1 SLC5A2 SLC6A2 SLC6A20 SLC7A7 SLC9A6 SLCO1B1 SLURP1 SMAD4 SMARCA2 SMARCAL1 SMOC1 SMPD1 SMS SNAP29 SNRPB SON SOS1 SOX3 SOX5 SOX9 SP110 SPINK5 SPRED1 SPTA1 SRCAP ST14 ST3GAL5 STAC3 STAMBP STAT5B STING1 STK11 STRADA STS SUMF1 SUOX TACSTD2 TALDO1 TBCE TBX1 TBX15 TBX21 TBX22 TBX3 TBX4 TBX5 TBXAS1 TCN2 TEAD1 TEK TELO2 TF TFAP2A TFAP2B TFE3 TGDS TGFB1 TGFB3 TGFBI THRB TIA1 TIMM8A TIMP3 TINF2 TMPRSS15 TMPRSS6 TNFRSF11A TNFRSF1A TNNI3K TP53 TP63 TPMT TRAPPC2 TREH TREX1 TRIM36 TRIM37 TRIP11 TRPA1 TRPV4 TSC1 TSHB TSHR TSHZ1 TTF1 TTN TTPA TTR TUBB8 TWIST2 TXNL4A TYROBP UBIAD1 UBR1 UFSP2 UGT1A1 UMPS UPB1 USB1 USF1 VANGL1 VCAN VDR VEGFA VPS13A VPS13B VSX1 VWF WAC WNT10A WNT3 WNT7A WRN XK XYLT2 ZBTB16 ZEB2 ZFPM2 ZNF750

Column: 12859_2020_3800_MOESM3_ESM.xlsx-Additional_file_3-Unnamed_5
Caption: modules and pathways. An example network and specific layered networks are illustrated in Fig. **3**  The 151 diseases in CATG-0. For each of the 151 CATG-0 diseases, detailed information is listed. All the disease genes are in DOWN_LSCC
Genes (116): ACAN ACSF3 ADA2 ADGRE2 ALMS1 ANO5 ARSB ATP2C1 CA12 CACNA1F CHSY1 CKAP2L CLCN5 CNNM4 COL11A2 COL4A3 CRB1 CTNS CYP11B1 CYP1B1 CYP24A1 DBH DHCR7 DIP2B DMGDH DSPP DYM EPG5 EPX FAM111B FAM20C FAR1 FBN1 FBN2 FCGR2C FKRP FKTN FLG FLVCR1 FREM1 FSHB GJB6 GPC6 GPR101 GUCY2C GUCY2D HAL HOXA13 IDUA IL1RN KCNJ2 KRT16 KRT75 KRT85 LAMA2 LEMD3 LEP LIPA LMBR1 LMF1 LPIN2 MANBA MGP MLYCD MNX1 MOG MPO MT-ATP6 MTTP NAGS NBEAL2 OPN1LW PCDH19 PCSK1 PGAP1 PIGL PNPLA6 PORCN PRG4 RP1L1 SC5D SCARF2 SCN1A SERPINI1 SH3PXD2B SHROOM4 SLC12A6 SLC16A2 SLC19A3 SLC25A19 SLC26A1 SLC26A2 SLC27A4 SLC2A10 SLC34A3 SLC35D1 SLC39A14 SLC46A1 SLC4A4 SLC52A2 SLURP1 SPINK5 ST14 SUMF1 TACSTD2 TBX1 TBX4 TMPRSS15 TMPRSS6 UPB1 VPS13A VPS13B WNT10A WNT3 XK ZNF750
